Source: Rummagene, which extracts columns of genes from supplementary tables. Genes are given as human symbols even where the study used another organism, and not in the table's order.

Genes (7): SIRT1 SIRT2 SIRT3 SIRT4 SIRT5 SIRT6 SIRT7
Column: OMCL2017-3187594.nxml--Name_of_the_sirtuin_SIRT
Caption: has also been reported [15, 16]. Some of the major functions were shown in **Table 1**  Certain major functions of sirtuinsSIRT1SIRT2SIRT3SIRT4SIRT5SIRT6SIRT7

Paper: PMC5288547
